Paper: PMC8833944
Gene lists read by software from the paper's tables and supplementary files (Rummagene). Names were converted to human gene symbols, whatever the organism studied; row order is not kept.

Column: cancers-14-00751.nxml--Cell_Line
Caption: and parental cells for any checkpoint protein across all cell lines, as shown in **Table 1**  Summary of immune checkpoint proteins present in parental versus doxorubicin-resistant (DoxR) neuroblastoma cell lysates from SKN-SH, SKN-AS, and SKN-DZ cell lines. Values are reported as medians in pg/mL/mg of cellular proteinTargetBTLACD27CD28TIM-3HVEMCD40GITRLAG-3TLR-2GITRLPD-1CTLA-4CD80/B7-1CD86/B7-2PD-L1PD-L2ICOS
Genes (11): BTLA, CD27, CD274, CD28, CD40, CTLA4, ICOS, PDCD1LG2, TNFRSF14, TNFRSF18, TNFSF18
